Gene lists read by software from the paper's tables and supplementary files (Rummagene). Names were converted to human gene symbols, whatever the organism studied; row order is not kept.

Genes (10): MRE11, TP53, NBN, BARD1, ATM, RAD50, CHEK2, BRCA1, BRCA2, PALB2
Column: 12885_2025_Article_14082.nxml-Table_1-Gene; 12885_2025_Article_14082.nxml-Table_2-Gene_Name

Paper: PMC11984277
